Gene lists read by software from the paper's tables and supplementary files (Rummagene). Names were converted to human gene symbols, whatever the organism studied; row order is not kept.

Genes (29): ARID1B, ASAP1, ASXL1, CAMSAP1, CCNB1, CNN2, DHX34, DYNC1H1, ECPAS, EPHB4, EZH2, FCHO2, FKBP8, LDLRAD3, PHF21A, PIP5K1C, PLPBP, POLR2A, PPP1CB, PTK2, RELL1, RTN4, SDHAF2, SLC22A23, SMARCA5, TBCD, TMEM181, UIMC1, VAPB
Column: pcbi.1012293.s010.xlsx-Table_S1-Unnamed_2

Paper: PMC11542809
